Paper: PMC11740969
Gene lists read by software from the paper's tables and supplementary files (Rummagene). Names were converted to human gene symbols, whatever the organism studied; row order is not kept.

Column: sciadv.adr2131_sm.pdf-0-REAGENT_or_RESOURCE
Genes (10): AFF1, AFF4, BRD4, CDK9, NELFE, PAF1, PSIP1, PTPA, SUPT5H, TCERG1
